Paper: PMC6167373
Gene lists read by software from the paper's tables and supplementary files (Rummagene). Names were converted to human gene symbols, whatever the organism studied; row order is not kept.

Column: 41389_2018_88_MOESM2_ESM.docx-0-Gene
Caption: displayed statistical significance (HR = 2.988, 95% CI = 1.512–5.903, p = 0.002; Table **S2**)  SUPPLEMENTAL Tables 1-3
Genes (15): ALCAM, SNAI2, GAPDH, CTNNB1, NANOG, VIM, PROM1, FIBP, SMAD2, CD44, SOX2, POU5F1, ITGB1, CCND1, TWIST1

Column: 41389_2018_88_MOESM2_ESM.docx-2-Symbol
Caption: displayed statistical significance (HR = 2.988, 95% CI = 1.512–5.903, p = 0.002; Table **S2**)  SUPPLEMENTAL Tables 1-3
Genes (10): CD44, POU5F1, SOX2, NANOG, ITGB1, EPCAM, VIM, SNAI2, SMAD2, TWIST1
